Paper: PMC10945089
Gene lists read by software from the paper's tables and supplementary files (Rummagene). Names were converted to human gene symbols, whatever the organism studied; row order is not kept.

Column: JCMM-28-e18190-s001.xlsx-O-link-Unnamed_1
Genes (77): IL5, CCL7, IL4, IL10RB, CSF1, IL12B, CCL8, CX3CL1, DNER, OSM, CCL11, HGF, CCL28, CD244, SULT1A1, CCL2, CCL4, IL10RA, CXCL9, AXIN1, CXCL10, IL7, IL17A, IL18, LTA, TNFSF12, LIFR, IL17C, ADA, TNF, IL20RA, SIRT2, IL10, CCL13, CXCL6, TNFRSF9, FGF19, STAMBP, ARTN, VEGFA, KITLG, IL2RB, LIF, TSLP, TNFRSF11B, CST5, CCL19, SLAMF1, TNFSF14, IL6, CCL23, CCL20, CCL3, CXCL11, IL33, CCL25, NGF, CD5, CXCL1, TNFSF10, IL13, TNFSF11, MMP10, CDCP1, CXCL5, S100A12, CXCL8, CD6, NTF3, NRTN, CD8A, GDNF, CD40, TGFA, IL2, CD274, IFNG

Column: JCMM-28-e18190-s001.xlsx-O-link-Unnamed_5
Genes (36): CXCL8, CXCL9, CCL4, IL6, OSM, CCL3, CD6, TNFSF10, CXCL6, TNFRSF9, CXCL5, IL12B, CCL7, CXCL1, LTA, CD5, TNFRSF11B, IFNG, CCL11, CCL2, CCL25, CCL23, IL7, CD40, CCL19, CD8A, LIF, IL18, TNFSF14, CXCL10, CCL13, CXCL11, CD244, TNF, CCL20, CCL8
